Source: Rummagene, which extracts columns of genes from supplementary tables. Genes are given as human symbols even where the study used another organism, and not in the table's order.

Genes (9): JAK1, EGFR, FYN, BCAR1, SRC, FER, CTTN, STAT1, MET
Column: v1.xml-Table_I-Gene_Name

Paper: PMC2909631
